Paper: PMC9081565
Source: Rummagene, which extracts columns of genes from supplementary tables. Genes are given as human symbols even where the study used another organism, and not in the table's order.

Column: DataSheet1.docx-3-Name
Caption: Click here for additional data file
Genes (8): MUC2, AQP3, GAPDH, NLRP3, IL6, MMP9, PTGS2, AQP2
